Gene lists read by software from the paper's tables and supplementary files (Rummagene). Names were converted to human gene symbols, whatever the organism studied; row order is not kept.

Genes (37): ABLIM1, APOBEC3C, ARGLU1, BACH2, BLK, CCT2, CD248, CD79B, CD83, CDKN1C, CHCHD10, DDX51, EPS8, FCMR, FUBP1, HBZ, HLA-DPA1, HLA-DPB1, HSPB1, KCNG1, KCNH8, KLF12, KLRB1, KRT77, L1TD1, MAFB, PCED1B, PPP1R17, PTPRK, RPL39, RRAS, SLC25A32, TARP, TCF4, TPPP3, ZNF234, ZNF550
Column: 9106621.f3.pdf-7-CD22

Paper: PMC11929595
